Paper: PMC10363299
Source: Rummagene, which extracts columns of genes from supplementary tables. Genes are given as human symbols even where the study used another organism, and not in the table's order.

Column: 13040_2023_338_MOESM1_ESM.docx-8-BLCA
Caption: Clinical characteristics (e.g., sex, pathological stage, subtypes) are presented in Additional file **1**  Additional file 1: S1. Dataset clinical characteristics. S2. Unimodal Prognostication Performance. TableS3. Unimodal boostrapped C-indices with 95% confidence intervals for Uni-Selfmodels. TableS4.Unimodal bootstrapped C-indices with 95% confidence intervals for Uni-Crossmodels. S5.Bar graph comparison of unimodal pretraining strategies performances bymodality. S6. C-indices of WSI GCNs pretrained using Uni-Cross-WSI with DNAm prediction as the crossmodal prediction target. S7. Unimodal boostrapped C-indices with 95% confidence intervals for clinicalmodels, both with and without stage. S8. 95% Confidence Interval UniTransferC-indices reported per subtype per method; note that finetuning to each subtypewas not performed at the unimodal level in this experiment. S9. Significance of incorporation of deeplearning hazards improving prognostic capability, in addition to using solelyclinical covariates and solely pTNM staging, using CoxPH models. S10. Most significant pathways identified byIntegrated Gradients on gene expression encoders of top performing multimodalmodels. S11. Most significant genes identified by Integrated Gradients on DNA methylation encoders of top performing multimodalmodels. S12. Enrichr pathway analysis of reportedsignificant genes from DNAm data, using BioPlanet pathways. S13. Visualized t-SNE embeddings of fusedfeatures extracted from Multi-Transfer prior to subtype finetuning. S14. Kaplan Meier curves for predicted risk, stratified by patients with thefollowing KIRC molecular subtypes: A) PBRM1 mutation, B) BAP1 mutation. S15. Relationship between the ability of the multimodal models to localize TILs andpredicted risk. S16. Kaplan Meier survival curves depictinginteraction between TIL identification by multimodal model and predicted risk:A) Indicators of high or low predicted risk, stratified by model localizationof TILs, B) Model localization of TILs, stratified by indicators of high or lowpredicted risk. S17. Integrated gradients scores for significantgenes derived from top-performing multimodal model DNAm networks. S18. Additional interpretation of WSI GCNs fromtop performing multimodal models. S19. Size of train, test, and validation splits,per subtype. S20. Selected hyperparameters for trained models
Genes (9): GNAS EFCAB6 PLOD2 ZNF214 RAX GATA2 ZNF354C SPMIP8 GSTA3

Column: 13040_2023_338_MOESM1_ESM.docx-8-BRCA
Genes (10): TOR2A FPR2 IMPDH2 SCRN3 GNG7 PPP1CC INPP5D SSBP3 CCNA2 CLEC17A

Column: 13040_2023_338_MOESM1_ESM.docx-8-HNSC
Genes (9): MDH1B CNTFR ABL2 THRA PDK2 NCAM1 CLPS TMEM102 BCAP31

Column: 13040_2023_338_MOESM1_ESM.docx-8-KIRC
Genes (10): HOXC6 CLDN16 PDE11A DOK7 CDH15 DAXX FRMD4A PRDM16 KNDC1 VANGL2

Column: 13040_2023_338_MOESM1_ESM.docx-8-LIHC
Genes (9): NSUN4 EEF1D NR2E1 EP400 OTOP2 VASN IDS JRK ZFP41

Column: 13040_2023_338_MOESM1_ESM.docx-8-LUAD
Genes (7): MAGOH ZCRB1 CCNA2 ICOS RAC2 ARHGEF11 DAZAP1

Column: 13040_2023_338_MOESM1_ESM.docx-8-PAAD
Genes (8): ICOS SS18L1 MAGOH UXT CCNA2 HCFC1R1 VGLL1 VDAC1

Column: 13040_2023_338_MOESM1_ESM.docx-8-SKCM
Genes (9): ZCRB1 PCDH15 GOLGA8A MAGOH RP2 KDM2B HRCT1 IGFL2 PI4K2A
